Paper: PMC7415573
Source: Rummagene, which extracts columns of genes from supplementary tables. Genes are given as human symbols even where the study used another organism, and not in the table's order.

Column: NIHMS1595237-supplement-1595237_Sup_Tables.xlsx-Table_9-Unnamed_10
Caption: simple inversions and inverted duplications using a variety of orthogonal sequencing and mapping technologies (**Supplementary Table 1**)
Genes (8): DLD HERC2 KLHL1 PKD2 PXN SS18L1 UBC XRCC2

Column: NIHMS1595237-supplement-1595237_Sup_Tables.xlsx-Table_10-Supplementary_Table_10_DE_genes_with_disrupted_gene-enhancer_interaction_s
Caption: simple inversions and inverted duplications using a variety of orthogonal sequencing and mapping technologies (**Supplementary Table 1**)
Genes (240): ABO ACAP2 ACTR3 ADAMTSL3 ADGRB3 AGAP4 AKAP10 AKAP13 AKNA ALOX5 AMZ1 APOBR APOD APPBP2 ARHGAP27 ARL17B ASAH2B ATP6V1G1 BCAP29 BCAR1 BCL7C BCL9 BMERB1 BOLA2B BORCS5 BRMS1L C9orf153 CA4 CARD19 CAST CCDC174 CCDC7 CCNF CCNT2 CCZ1B CDH12 CDK13 CHCT1 CHD3 CLDN9 CLN3 CLTC CNTLN CNTN1 CNTROB COG3 COG5 COX10 CTF1 CTNNA3 DDHD1 DEAF1 DNAH2 DRG2 DSCAM DUS4L EEF2K EFCAB13 EFL1 EPC1 EPS8L2 FAHD1 FAM120C FAM156A FBXL19 FBXW10 FLYWCH2 FOLR3 FSCN1 FTO GAB3 GLG1 GNAI1 GOLGA6L4 GSPT1 GTF2IRD2B GULP1 HAGH HBP1 HCFC1 HEATR6 HERC2 ID1 IFITM2 IFITM3 IGFALS IQCJ-SCHIP1 ISCA1 ITGB1 ITGB3 KCNH1 KDM6B KIF5C LAMTOR1 LEMD3 LFNG LITAF LOC400499 LRCH1 LRIG2 LRRC37A LRRC37A2 LRRC51 LRTOMT LYPD6B MACO1 MAGI2 MAGI3 MARCHF8 MARF1 MASTL MEIOB MKRN2 MKRN2OS MPLKIP MRPS25 MSMB MSR1 MYH11 MYL11 MYL4 MYO15A NAA38 NCOA4 NEURL4 NFAT5 NFATC2IP NIPA1 NMB NQO1 NR2C2 NUDT15 NUMA1 OPCML OR13A1 PDXDC1 PEMT PEX26 PGM5 PHF2 PI4KA PKD1 PKP4 PLCB1 POLM POLR2J2 POMZP3 PPHLN1 PPIF PPM1D PRICKLE1 PRKAR2B PTPRO RAB26 RAF1 RALA RASSF4 RBM42 RERG RHCE RHD RIF1 RMI2 RNF121 RNF216 ROBO1 RRN3 RSL1D1 RSRP1 SAXO2 SBDS SEPTIN1 SETD7 SIMC1 SIPA1L3 SKAP2 SLCO1B3 SLCO1B3-SLCO1B7 SLX1A SNAP29 SNX29 SOBP SOCS1 SORD SPATA13 SPOP SPSB3 SREBF1 SSC4D SUCLA2 SUGCT SULT1C2 SYF2 SYNE2 TBC1D10B THAP7 TMEM187 TMEM255A TMEM80 TMTC2 TNNT3 TOM1L2 TPT1 TRAF7 TRAPPC1 TRIM16 TUBA8 TUBD1 TUT7 TYW1 UMODL1 UNC93A USP22 USP32 VMP1 WDR70 WDR73 WDR89 WHRN WIF1 WWP2 XNDC1N YAF2 YES1 YME1L1 ZCRB1 ZFP30 ZNF146 ZNF22 ZNF48 ZNF527 ZNF540 ZNF565 ZNF569 ZNF570 ZNF571 ZNF573 ZNF875 ZNF98 ZP3

Column: NIHMS1595237-supplement-1595237_Sup_Tables.xlsx-Table_10-Unnamed_1
Caption: simple inversions and inverted duplications using a variety of orthogonal sequencing and mapping technologies (**Supplementary Table 1**)
Genes (236): ABO ACAP2 ACTR3 ADAMTSL3 ADGRB3 AGAP4 AKAP10 AKAP13 AKNA ALOX5 AMZ1 APOBR APOD APPBP2 ARHGAP27 ARL17B ASAH2B ATP6V1G1 BCAP29 BCAR1 BCL7C BCL9 BMERB1 BOLA2B BORCS5 BRMS1L C9orf153 CA4 CARD19 CAST CCDC174 CCDC7 CCNF CCNT2 CCZ1B CDH12 CDK13 CHCT1 CHD3 CLDN9 CLN3 CLTC CNTLN CNTN1 CNTROB COG3 COG5 COX10 CTF1 CTNNA3 DDHD1 DEAF1 DNAH2 DRG2 DSCAM DUS4L EEF2K EFCAB13 EFL1 EPC1 EPS8L2 FAHD1 FAM120C FAM156A FBXL19 FBXW10 FLYWCH2 FOLR3 FSCN1 FTO GAB3 GLG1 GNAI1 GOLGA6L4 GSPT1 GTF2IRD2B GULP1 HAGH HBP1 HCFC1 HEATR6 HERC2 IFITM2 IFITM3 IGFALS IQCJ-SCHIP1 ISCA1 ITGB1 ITGB3 KCNH1 KDM6B KIF5C LAMTOR1 LEMD3 LFNG LITAF LRCH1 LRIG2 LRRC37A LRRC37A2 LRTOMT LYPD6B MACO1 MAGI2 MAGI3 MARCHF8 MARF1 MASTL MEIOB MKRN2 MKRN2OS MPLKIP MRPS25 MSMB MSR1 MYH11 MYL11 MYL4 MYO15A NAA38 NCOA4 NEURL4 NFAT5 NFATC2IP NIPA1 NMB NPIPB3 NQO1 NR2C2 NUDT15 NUMA1 OPCML OR13A1 PDXDC1 PEMT PEX26 PGM5 PHF2 PI4KA PKD1 PKP4 PLCB1 POLM POLR2J2 POMZP3 PPHLN1 PPIF PPM1D PRICKLE1 PRKAR2B PTPRO RAB26 RAF1 RALA RASSF4 RBM42 RERG RHCE RHD RIF1 RMI2 RNF121 RNF216 ROBO1 RRN3 RSL1D1 RSRP1 SAXO2 SBDS SEPTIN1 SETD7 SIMC1 SIPA1L3 SKAP2 SLCO1B3 SLX1A SNAP29 SNX29 SOBP SOCS1 SORD SPATA13 SPOP SPSB3 SREBF1 SSC4D SUCLA2 SUGCT SULT1C2 SYF2 SYNE2 TBC1D10B THAP7 TMEM187 TMEM255A TMEM80 TMTC2 TNNT3 TOM1L2 TPT1 TRAF7 TRAPPC1 TRIM16 TUBA8 TUBD1 TUT7 TYW1 UMODL1 UNC93A USP22 USP32 VMP1 WDR70 WDR73 WDR89 WHRN WIF1 WWP2 YAF2 YES1 YME1L1 ZCRB1 ZFP30 ZNF146 ZNF22 ZNF48 ZNF527 ZNF540 ZNF565 ZNF569 ZNF570 ZNF571 ZNF573 ZNF875 ZNF98 ZP3
